Paper: PMC4007645
Source: Rummagene, which extracts columns of genes from supplementary tables. Genes are given as human symbols even where the study used another organism, and not in the table's order.

Column: 1479-5876-12-65-S6.xls-batch1_all_cell_2fc100dif_6samp-Unnamed_3
Caption: elicited by septic plasma in PMNs, PBMCs, and MoDCs. Septic plasma samples (n = **6**)  Additional file 6Expression profile of Transcripts changing by at least 2-fold compared to their own unstimulated controls in each reporter system  Click here for file
Genes (1037): AASDHPPT, ABCF1, ABHD17B, ABHD17C, ABHD2, ABL2, ACAP2, ACSL4, ACSL5, ACSS2, ACTG1, ACTR1A, ACVR1B, ADA, ADAMDEC1, ADAP1, ADGRE2, ADO, ADORA2A, ADORA3, ADPRS, ADSS2, AFF1, AGAP3, AGGF1, AGPAT2, AGTRAP, AHCYL1, AHNAK, AKAP11, AKAP13, AKIRIN2, AKTIP, ALB, ALOX5, ALS2, AMACR, AMDHD2, ANGEL2, ANKRA2, ANKRD12, ANKRD22, ANKRD49, ANKZF1, ANP32A, ANXA2, ANXA3, AP3M1, AP3M2, APBA3, APBB3, APEH, APPBP2, APPL2, ARF4, ARFGAP3, ARGLU1, ARHGAP12, ARHGAP17, ARIH2, ARK2N, ARL14EP, ARL4A, ARL5A, ARMCX1, ARPC4, ARSD, ARSG, ASAP1, ASCL2, ASF1A, ASH2L, ASNS, ASPH, ATF5, ATG16L2, ATG7, ATOSB, ATP13A3, ATP1B3, ATP5MK, ATP6V0B, ATP6V1H, ATXN1, ATXN1L, AZI2, AZIN1, B3GNT5, B4GALT5, BAMBI, BATF, BATF3, BAZ2B, BBS4, BCAT1, BCDIN3D, BCKDHA, BCKDK, BCL2A1, BCL2L2, BCL6, BCLAF1, BET1, BID, BIRC3, BLOC1S2, BNIP3L, BORCS7, BRAF, BROX, BRSK1, BTF3L4, BUB3, C1orf122, C21orf91, C3AR1, C5AR2, C5orf15, C9orf72, CARD16, CASP1, CASP4, CASP5, CBX7, CCDC117, CCL2, CCL20, CCL23, CCL3, CCL3L1, CCL3L3, CCND3, CCNJL, CCNL1, CCNYL1, CCP110, CD151, CD177, CD300LF, CD47, CD58, CD7, CD79B, CDC40, CDCA7, CDK6, CDKN1A, CDKN2B, CDKN2D, CEBPG, CELF2, CEMIP2, CEP15, CEP44, CEP89, CERS5, CERT1, CFAP45, CFAP58, CFB, CHAMP1, CHKA, CHLSN, CHM, CHPT1, CHURC1, CIPC, CIRBP, CISH, CLC, CLDN12, CLDND1, CLEC4D, CLEC5A, CLEC7A, CLK1, CLTC, CMSS1, CMTM7, CMTR1, CMTR2, CNEP1R1, CNIH4, COA1, COA5, COIL, COMMD3, COPS5, COX20, COXFA4L3, CPD, CPEB4, CPNE1, CPPED1, CPT2, CPVL, CREB5, CREG1, CRIPT, CRK, CRLF3, CRY1, CSF2RA, CST7, CTNNA1, CTSL, CUL4B, CUL5, CXCL1, CXCL16, CXCL2, CXCL5, CYB561A3, CYB561D1, CYB5R1, CYP27A1, CYTH1, CYTIP, DBN1, DCP2, DCTN6, DCUN1D4, DDA1, DDIT4L, DDX17, DDX21, DDX28, DDX39A, DDX42, DDX50, DDX60L, DESI1, DHPS, DHRS9, DICER1, DKC1, DMTF1, DMXL2, DNAAF1, DNAJB1, DNAJC3, DNAJC5, DNAJC7, DNAL4, DPEP2, DPEP3, DPM1, DPYSL3, DRAM1, DSTYK, DTNBP1, DUS2, DUSP10, DUSP6, DYNC1LI2, DYNLL1, DYNLL2, DYNLT1, DYSF, E4F1, EBI3, ECHDC3, ECM1, EEF1B2, EFR3A, EGR1, EHBP1, EID2, EIF4E3, EIF4ENIF1, EIF5, ELMO1, EMC6, EMP1, ENOSF1, EPB41L3, EPM2AIP1, EPS15, ERLIN1, ERO1A, ETFB, ETS2, EVI2B, EXOSC1, EXT1, F13A1, F3, FAIM, FAM107B, FAM110A, FAM120AOS, FAM120B, FAM131A, FAM13B, FAM156B, FAM170B, FAM217B, FAM78A, FAM8A1, FAR1, FBXL5, FCAR, FCGR1A, FDFT1, FERMT2, FFAR2, FGD4, FGL2, FHIP2A, FICD, FKBP5, FLI1, FNIP1, FPR2, FRAT1, FUT4, G6PD, GABARAPL1, GADD45A, GADD45G, GALNT11, GALNT4, GAPT, GARRE1, GAS7, GATD3, GBGT1, GCH1, GCLM, GCM1, GCNT1, GDF15, GFOD1, GGH, GHRL, GJB2, GJB6, GK, GLA, GLCE, GLRX2, GMFB, GNA13, GNAQ, GNAT2, GNE, GNG10, GORAB, GORASP2, GOT1, GPBP1, GPC4, GPX1, GRIPAP1, GSAP, GSDME, GSPT2, GSR, GTF2E1, GYPC, H1-0, H1-10, H2BC5, HAGH, HAPSTR1, HCAR2, HCAR3, HCFC1R1, HDAC4, HDC, HERC5, HES4, HEY1, HGS, HIBADH, HINT3, HIPK2, HIPK3, HLX, HMGCR, HMGCS1, HMGN4, HMGXB4, HMOX1, HNRNPAB, HNRNPF, HNRNPUL2, HOXB6, HPCAL1, HPS1, HPS6, HPSE, HSBP1, HSPA6, HSPA8, IARS1, IDH3G, IFI44L, IFIT5, IFRD1, IFT25, IGSF6, IKBIP, IL15, IL17RA, IL18R1, IL18RAP, IL1A, IL1B, IL1R1, IL1R2, IL21R, IL24, IL36G, IL6, IL7R, INPP1, INSIG1, INSIG2, IPMK, IPO11, IQGAP2, IRAK3, IRS2, ITGAX, ITGB1BP1, ITPR1, JADE1, JAKMIP2, KANK1, KBTBD11, KCNH4, KCNJ15, KCNJ2, KCNK6, KCNMB1, KCTD6, KDM3B, KDM5B, KHDC4, KIAA0513, KIF21B, KIFBP, KLF4, KLF9, KLHDC2, KLHDC3, KLHDC8B, KLHL12, KLHL24, KLHL42, KLHL9, KMO, KPNB1, KYNU, LACC1, LACTB, LAMP3, LARP1, LBR, LDLR, LGALSL, LHFPL2, LILRA3, LILRA5, LILRB1, LIMK2, LONRF1, LONRF3, LRP8, LRRC3, LRRC41, LSM1, LSM4, LSS, LXN, LYPLAL1, LYRM2, MACROH2A1, MAD2L2, MAFB, MAFF, MAFG, MAK16, MALSU1, MANBAL, MAP1LC3A, MAP2K1, MAP3K20, MAPK14, MAPK6, MAT2A, MBOAT1, MBP, MCEMP1, MCOLN1, MED19, MED20, MED7, MEGF9, METTL13, MGA, MGAT4A, MGST1, MIEF1, MIER1, MILR1, MINDY3, MKLN1, MKNK1, MMP10, MMP19, MOAP1, MOB1B, MOB3C, MOB4, MRFAP1L1, MRPL20, MRPS6, MS4A6A, MS4A7, MSANTD4, MSH6, MT1G, MTARC1, MTF1, MTHFD2, MTMR14, MTMR9, MUL1, MXD1, MYADM, MYDGF, N4BP2L1, N4BP2L2, NABP1, NAIP, NAMPT, NAP1L4, NARS1, NBPF10, NCF2, NCF4, NCK2, NCOA3, NCOA7, NDST2, NDUFAF3, NDUFB5, NECAB2, NECAP1, NEDD1, NEDD9, NEMP1, NFE2, NFIB, NFKB2, NKIRAS1, NKTR, NLRP12, NLRP3, NMT2, NOTCH2, NPL, NQO1, NRIP3, NRP1, NRROS, NSMAF, NSUN4, NTN3, NUB1, NUCB2, NUDT18, NUDT21, NUFIP2, NUMB, NXF1, OAS2, OAT, OCSTAMP, OGA, OGT, OLIG2, OSBP, OSBPL8, OSCAR, OSGIN1, OSGIN2, OXER1, OXLD1, P2RX4, P2RX7, P2RY13, P2RY14, PAFAH1B1, PAG1, PAICS, PAOX, PAPSS2, PARD6A, PCBP2, PCF11, PCK2, PCNA, PCNX4, PCTP, PDCD6, PDE6D, PDK4, PDPN, PDZD8, PEA15, PELI1, PEX16, PFDN2, PFKFB4, PGD, PGLYRP1, PGRMC2, PGS1, PI3, PIGW, PIK3C2B, PIP4K2A, PISD, PITHD1, PITPNA, PLA2G7, PLCD1, PLEKHA1, PLEKHG3, PLGLB1, PLPP3, PLSCR1, PMAIP1, PMPCB, PNISR, PNKD, PNRC2, POC1B, POLR2G, PPCS, PPM1B, PPM1F, PPP1R10, PPP1R12A, PPP1R2, PPP1R35, PPRC1, PRDM10, PRF1, PRKDC, PRMT6, PROC, PROK2, PROSER1, PRRC1, PSAT1, PSMB10, PSME3, PSMG4, PSTPIP2, PTAR1, PTBP3, PTPN1, PTPRE, PTPRJ, PTRH2, PURB, PWWP2B, PXK, QTMAN, QTRT2, RAB11FIP2, RAB37, RAB3GAP2, RAB3IL1, RAB7B, RAB8B, RABGAP1, RABGEF1, RAI14, RALA, RALGDS, RAPH1, RARA, RASA1, RASGRP1, RASSF1, RASSF3, RASSF7, RBM12, RBM17, RBM47, RBM4B, RBMS1, RBP7, RBSN, RCOR3, RDH14, RELL1, RENBP, REPS2, REV1, RFPL4A, RFX5, RGL4, RGS1, RHOBTB3, RHOH, RHOQ, RIC8A, RIGI, RIMOC1, RING1, RIPOR2, RMI1, RMND5A, RNASEL, RNF13, RNF14, RNF144B, RNF181, RNF34, RNFT1, RNMT, RPLP1, RPP25L, RPS4Y2, RPS6KB1, RPS6KB2, RPUSD2, RRP36, RSAD2, RSPRY1, RSRP1, RSU1, RTN1, RTP4, RUNDC1, RUNX1, S100A12, SAMD8, SAMSN1, SAR1A, SASH1, SAV1, SC5D, SCAF11, SCARB2, SCG5, SCPEP1, SDAD1, SDF2L1, SDHAF1, SEC22B, SEC24C, SEC61A1, SEC61G, SECISBP2L, SELENOS, SELPLG, SERPINA1, SERPINB2, SERPINB6, SERPINB8, SERPING1, SESN3, SESTD1, SFR1, SFT2D1, SGK1, SGK3, SGPP2, SGSH, SH3PXD2A, SHTN1, SIDT2, SIGLEC10, SIK1, SIPA1L2, SIVA1, SKIL, SKP2, SLA, SLAMF7, SLC11A1, SLC11A2, SLC12A6, SLC15A3, SLC16A10, SLC16A6, SLC25A20, SLC25A25, SLC25A51, SLC26A11, SLC26A8, SLC2A6, SLC30A1, SLC35E3, SLC35F5, SLC36A4, SLC38A1, SLC38A2, SLC39A8, SLC3A2, SLC43A3, SLC49A4, SLC7A1, SLC7A11, SLCO4A1, SLF2, SLFN12, SLFN5, SLPI, SLTM, SMAD5, SMAD7, SMARCD3, SMC4, SMG1, SMG7, SMG9, SMIM3, SMPDL3A, SNAI3, SNN, SNTB2, SNX14, SNX16, SOCS4, SOD2, SORT1, SPACDR, SPAST, SPG7, SPHK1, SPINK1, SPIRE1, SPOCD1, SPRYD3, SQLE, SQSTM1, SRP54, SRP9, SRSF1, SRSF5, SRXN1, SSBP1, ST3GAL1, ST3GAL6, STARD8, STAT1, STAU1, STK17B, STK3, STK4, STX5, STXBP3, SUB1, SUCNR1, SULT1B1, SUMO4, SV2A, SYNJ2, TANK, TBC1D14, TBC1D2B, TBC1D9, TBCC, TBK1, TBL1XR1, TENT2, TES, THBS1, TICAM2, TIMP2, TIMP3, TLR1, TLR2, TM2D3, TM4SF19, TMBIM4, TMCC3, TMEM107, TMEM120A, TMEM121B, TMEM138, TMEM158, TMEM164, TMEM170B, TMEM181, TMEM243, TMEM41B, TMEM50B, TMEM69, TMX2, TMX4, TNFAIP3, TNFAIP6, TNFRSF12A, TNFRSF18, TNFSF12, TNFSF13B, TNFSF8, TNIP3, TNPO1, TNRC6B, TNS3, TOB1, TOM1, TOMM40L, TOR1AIP2, TP53INP1, TPD52L2, TPRA1, TPST1, TRABD, TRAF1, TRAPPC11, TRAPPC12, TRAPPC2, TRAPPC3, TRAPPC4, TREML2, TRIB3, TRIM25, TRIM27, TRIM33, TRIM36, TRIM39, TRIM56, TRIOBP, TRPM2, TSEN15, TSPAN2, TSPAN32, TST, TTC31, TTPAL, TUBA4A, TXLNA, TXN, TXNDC17, TXNRD1, TYMP, TYW2, UBAC1, UBASH3B, UBC, UBE2E1, UBE2R2, UBE2W, UEVLD, UFM1, UFSP2, UGCG, UGDH, UNC50, UPB1, UPP1, UQCRH, UQCRHL, USP1, USP3, UTP14C, UTP3, VAMP2, VAMP3, VAMP5, VAPA, VCAN, VEZF1, VGLL4, VHL, VPS29, VPS37C, VPS4B, VRK3, VSIG8, VWF, WAPL, WARS1, WASHC3, WBP4, WDFY1, WDR36, WHR1, WLS, WNT5A, WRAP73, WWP1, XPC, XPO1, YPEL2, ZBED5, ZBTB33, ZBTB7B, ZC3H12C, ZC3HAV1, ZCCHC9, ZEB2, ZFC3H1, ZFP36L2, ZFYVE16, ZFYVE26, ZMYM6, ZMYND15, ZNF217, ZNF22, ZNF25, ZNF254, ZNF281, ZNF302, ZNF33B, ZNF395, ZNF438, ZNF512, ZNF518A, ZNF518B, ZNF562, ZNF564, ZNF613, ZNF627, ZNF655, ZNF679, ZNF697, ZNF770, ZNF787, ZNF791, ZNF816, ZNHIT3, ZRANB2, ZSCAN16, ZSCAN18, ZSCAN32

Column: 1479-5876-12-65.pdf-5-Abbreviation
Genes (29): ALG10B, ARID5A, CCL22, CCND3, DMXL2, ECHDC3, EXOC5, FCGR2B, FKBP5, IL18R1, IL1R2, KLF9, MCOLN2, MCRIP2, METTL6, MMP9, P2RY2, PCYOX1, PGM1, PIBF1, SEC24A, SLC15A3, SLC25A3, SMAP2, TFRC, TLR2, TNFRSF9, TPST1, YIPF5

Column: 1479-5876-12-65-S8.xlsx-Sheet1-Unnamed_3; 1479-5876-12-65-S8.xlsx-Sheet1-Unnamed_14; 1479-5876-12-65-S8.xlsx-Sheet1-Unnamed_25
Caption: GeneGo MetaCore. One hundred and sixty-one transcription factors were identified in total (Additional file **8**)  Additional file 8Predicted transcription factors from genes over-expressed in each reporter cell system  Click here for file
Genes (109): AEBP1, ARHGAP24, BACH1, BACH2, BAZ1B, BAZ2A, BDP1, BRF2, CDX2, CREB1, CRTC2, CUX1, DACH1, DMTF1, DPF2, EBF3, EGR1, ELL, ERF, ESR2, ESRRB, ETS1, ETS2, FLI1, FOXO1, FOXO3, FOXP3, FUBP1, GATA1, GFI1, GTF2B, HES1, HES6, HEY1, HIF1A, HSF1, IRF4, IRF8, JUN, KLF10, KLF2, KLF4, KLF5, KLF9, MAF1, MEIS1, MITF, MTF1, MYC, MYOD1, NAB1, NAB2, NANOG, NFIL3, NFIX, OLIG1, PCGF1, PES1, PML, POLR2B, POLR3D, POU2F3, POU4F1, PPARA, PPARG, PRR13, RB1CC1, RPS6KA5, SMAD1, SMAD2, SMAD3, SMAD5, SMAD7, SMARCA4, SNAPC4, SP1, SP3, SP5, SPI1, SRF, STAT1, STAT3, STAT4, STAT5A, STAT5B, STAT6, TAF1, TAF11, TAF13, TAF6, TAL1, TBP, TBX21, TEAD4, TFAP4, TFCP2, TFE3, UBTF, USF1, VDR, YY1, ZBTB2, ZBTB4, ZBTB5, ZBTB8A, ZNF148, ZNF350, ZNF521, ZNF750
